Paper: PMC12371094
Gene lists read by software from the paper's tables and supplementary files (Rummagene). Names were converted to human gene symbols, whatever the organism studied; row order is not kept.

Column: 41598_2025_Article_5025.nxml-Table_2-Gene
Genes (15): CLTCL1, CES5A, ARHGEF19, ENPP7, MROH9, CAPN8, RAB2A, SLC35G5, EMID1, MAP3K2, GARS1, EVPL, H3C12, TJP3, ANO8

Column: 41598_2025_5025_MOESM1_ESM.docx-3-DNA_Mutation
Genes (6): NFATC1, ENPP7, RGL3, ARHGEF19, TJP3, CLTCL1

Column: 41598_2025_5025_MOESM1_ESM.docx-5-DNA_Mutation
Genes (8): GARS1, ANO8, EVPL, SLC35G5, MAP3K2, RAB2A, WDR59, TJP3

Column: 41598_2025_5025_MOESM1_ESM.docx-5-RNA_Expression
Genes (5): CAPN8, JPH3, PPME1, DPYSL5, EMID1

Column: 41598_2025_5025_MOESM1_ESM.docx-6-Name
Genes (7): GARS1, SLC35G5, H3C12, JPH3, RGL3, TJP3, CLTCL1
